Gene lists read by software from the paper's tables and supplementary files (Rummagene). Names were converted to human gene symbols, whatever the organism studied; row order is not kept.

Genes (99): KDM1B HDAC10 HDAC9 KAT7 KMT5A KDM5C SIRT6 KDM4C GTF3C4 EP300 EZH2 CLOCK CARM1 KDM1A PRDM6 KAT8 KAT14 PRMT2 PHF8 HDAC5 SUV39H1 NCOA2 PRMT8 KMT2C SUV39H2 SETDB1 KAT6A KAT6B KMT5C PHF2 PRDM9 PRMT3 KDM4E KDM3B KDM6A SIRT5 KDM5B NAA60 KDM4B HDAC3 KDM2B ASH1L KMT2A KMT2D KDM8 EHMT1 HDAC7 PRMT6 SETD7 HDAC11 MECOM NCOA1 EZH1 ELP3 SIRT1 KAT5 KDM6B HDAC2 PRMT5 EHMT2 SMYD2 KDM3A SETD2 NAA40 KAT2B PRMT1 HDAC1 DOT1L SETD1B PRDM8 HDAC6 KMT5B KDM5D NSD1 SIRT4 SETDB2 HDAC8 SIRT3 CREBBP KMT2B SIRT7 SMYD1 JMJD1C KDM2A KDM5A KMT2E NCOA3 SETD1A SIRT2 PRMT7 UTY HDAC4 PRDM16 SMYD3 KDM4A KAT2A KDM4D KDM7A PRDM2
Column: 13059_2025_3626_MOESM2_ESM.xlsx-Table_S25-Standardised_gene_symbol

Genes (55): SUV39H2 SMYD5 SETDB2 JMJD7 SIRT1 UTY HDAC4 SUV39H1 KDM6A CLOCK PRDM8 SMYD2 KMT2C PRMT1 SIRT3 KMT5B HDAC7 CARM1 KDM3B EZH2 SMYD1 KMT2E NAA60 KMT5C NSD3 SETMAR SMYD3 SIRT2 NAA40 SMYD4 SETDB1 HDAC1 PRMT6 KAT2A HAT1 HDAC3 PRMT2 HDAC6 SETD6 KAT5 ELP3 KDM8 SIRT4 HDAC2 EHMT1 KAT2B KDM4C KDM4E KDM6B EZH1 HDAC9 NSD2 ASH1L SETD2 KDM7A
Column: 13059_2025_3626_MOESM2_ESM.xlsx-Table_S25-Alternative_gene_symbols_not_exhaustive

Genes (10): HDAC3 SIRT4 SIRT2 SIRT1 SIRT3 SIRT7 HDAC11 HDAC8 SIRT6 SIRT5
Column: 13059_2025_3626_MOESM2_ESM.xlsx-Table_S36-Unnamed_0

Paper: PMC12153100
